Paper: PMC12056499 (part 5 of 6)
Source: Rummagene, which extracts columns of genes from supplementary tables. Genes are given as human symbols even where the study used another organism, and not in the table's order.

Column: CTM2-15-e70326-s007.xlsx-T16_D8_Hypoblast-Unnamed_4
Genes (344): ACOX3, ACTA2, ADGRE5, ADPRM, AHCYL2, AK8, ALDH16A1, ALPK3, AMOTL2, ANKRD1, ANKRD6, AOC2, AP4M1, APC2, ARHGEF11, ARMC2, ARMCX5-GPRASP2, ATG10, ATG9B, ATP8B4, ATPAF1, BAIAP2L2, BBS5, BEND3, C1GALT1C1L, C1QL4, C8orf58, CAMSAP1, CAP2, CARD14, CARF, CASKIN2, CASTOR2, CATSPERQ, CAVIN1, CCDC149, CCDC170, CDH26, CDYL2, CEP19, CEP85L, CFAP126, CFAP298, CHIC1, CHMP4B, CHST15, CIITA, CKAP4, CKB, CNTNAP2, COL26A1, COL9A3, CPOX, CPTP, CPXM1, CSRNP2, CXXC4, CYB561, CYP1B1, DCAF4L2, DDR2, DHRS1, DIP2C, DLG4, DNAH2, DNAJC14, DNAJC28, DNAL4, DOCK3, DPYS, DUSP10, ECHDC3, EFCAB7, EFNA2, EME2, ENTPD1, EOMES, EPHB6, EPSTI1, ERN1, ESYT3, ETV2, ETV5, FAAP24, FAM117A, FBLN2, FBXL17, FBXW4, FGFR3, FHIP1B, FKBP7, GAD1, GALK2, GATM, GDF6, GMPR, GPC4, GPR162, GPR65, GPRC5C, GPRC5D, GUCA1A, HAS2, HAVCR2, HBEGF, HCAR2, HERC4, HFE, HLA-F, HOXA4, HPCA, HSD11B1L, HSPD1, IL27RA, ING2, IQCE, IQUB, IRF8, IRS1, ISM2, ISX, JPT1, KCNAB1, KCND1, KCTD21, KCTD7, KDM5D, KIAA0513, KLC3, KLF8, KLHL31, KRT18, KSR1, LAD1, LATS2, LEFTY1, LEFTY2, LGALS9, LINS1, LLGL1, LRRC63, LRRC69, LTK, LZTS1, MAPK8, MAPKBP1, MAST3, MBLAC1, MCAM, ME1, MEF2D, METTL3, MICAL1, MIOS, MIPOL1, MMP11, MMP15, MOBP, MON1A, MORC2, MSANTD7, MTHFD2L, MVB12B, MYH2, MYL9, MYO1D, MYO7A, NAPB, NFATC1, NFIA, NFIL3, NFKBIL1, NLRC4, NME7, NOL3, NR2F1, NRG4, NUP62CL, OAZ3, ODAPH, OPTN, OR8G5, ORAI2, OVGP1, P2RX4, P2RY1, PAK6, PALM3, PATJ, PATZ1, PDRG1, PEG10, PHF13, PIDD1, PIMREG, PIP4K2C, PIWIL1, PLCG1, PLCH1, PLXNC1, PPL, PPP1R12B, PPP1R37, PPP1R3F, PPP3CC, PPTC7, PRICKLE2, PRKAR1B, PRMT9, PROB1, PROC, PROSER2, PSPN, PTK2, PTK7, PTPRO, PXDN, QPCTL, RAB30, RABEP2, RAPGEF3, RARA, RBM38, REC8, RECQL, RGN, RGS10, RHOBTB3, RHOV, RNF20, RPLP0, RPP14, RPS10, RPS6KL1, RRH, SALL2, SCAMP5, SDC2, SEC31B, SEL1L3, SERGEF, SFXN2, SFXN5, SH2D2A, SH3RF2, SHF, SIDT2, SIRT7, SLC10A3, SLC16A8, SLC1A7, SLC27A2, SLC27A3, SLC2A3, SLC3A2, SLC44A5, SLC5A12, SLC67A1, SLC7A3, SLC7A5, SLCO5A1, SLIT3, SMARCD2, SMG6, SNAP25, SNAPC4, SOD3, SOX15, SOX21, SPATA2L, SPATA33, SPDYE1, SRARP, SRGAP3, STK26, SWSAP1, SYNE4, SYNGR1, SYT17, TAF11L12, TAF1A, TAFA5, TANC1, TAS2R30, TAS2R31, TBL1Y, TBX19, TENT5B, TET3, TFEB, TFIP11, THAP10, THAP3, TIPE1, TLE4, TMEM220, TMEM231, TMEM60, TMEM88, TMOD1, TNFRSF25, TOMM20, TRIM65, TRIOBP, TRIP6, TTC13, TULP3, UGT3A1, UHRF1, VAV2, VEGFB, VENTX, VRTN, WBP1, WDCP, WDR35, WDR5B, WNT5B, ZBTB34, ZBTB48, ZMYND19, ZNF141, ZNF175, ZNF275, ZNF296, ZNF329, ZNF347, ZNF443, ZNF461, ZNF48, ZNF525, ZNF569, ZNF583, ZNF619, ZNF626, ZNF728, ZNF777, ZNF782, ZNF79, ZNF8, ZNF883, ZRANB1, ZSCAN21, ZSCAN23

Column: CTM2-15-e70326-s007.xlsx-T16_D8_Pre-STB-Unnamed_4
Genes (1111): ABCA13, ABCA5, ABCB4, ABHD15, ABHD2, ACER1, ACHE, ACLY, ACOX1, ACP2, ACSBG2, ADAM21, ADAM22, ADAMTS2, ADAMTS9, ADAT3, ADCK1, ADCY8, ADGRG7, ADPRHL1, ADSS1, AGAP3, AGER, AGPAT4, AICDA, ALCAM, ALDH1B1, ALDH8A1, ALK, ALS2CL, ALX1, AMER1, AMER2, AMN, ANGPTL1, ANK2, ANKRD10, ANKRD37, ANKS6, ANO2, APBB3, APCDD1, APH1B, APOB, APOE, AQP7, ARG1, ARHGAP23, ARHGAP44, ARHGEF1, ARID1A, ARID3A, ARMCX6, ASB13, ASH1L, ASIC1, ATG4C, ATL1, ATP12A, ATP5F1D, ATP5F1E, ATP6V0D2, ATP8A1, ATPSCKMT, ATXN1, AVIL, B2M, B3GLCT, B4GALNT4, B4GALT6, BAIAP2L1, BANK1, BASP1, BAZ2A, BBS12, BCL9L, BCORL1, BDKRB1, BICRA, BMAL2, BMPER, BMPR1B, BOLL, BPTF, BRD3OS, BRD9, BTBD8, BTG2, BTK, BTN2A1, C10orf90, C15orf61, C19orf47, C19orf85, C1orf122, C20orf203, C3orf70, C5orf22, C9, CACFD1, CACHD1, CACNA1I, CACNB3, CADPS, CADPS2, CALCB, CALHM1, CAMK2A, CARD11, CARMIL1, CATSPERQ, CAVIN1, CAVIN3, CAVIN4, CBR1, CCDC102A, CCDC106, CCDC122, CCDC149, CCDC154, CCDC24, CCDC39, CCDC40, CCDC69, CCDC78, CCER2, CCKBR, CCL3L3, CCNB3, CCNP, CD177, CD247, CDC25C, CDC34, CDC42EP1, CDH6, CDKN1B, CDX1, CEBPA, CEBPB, CENPI, CEP135, CEP19, CERCAM, CES3, CES4A, CFAP20DC, CFAP298, CFAP57, CGB1, CHD6, CHRM4, CHRNE, CHST6, CHSY1, CIART, CIB1, CITED2, CKB, CLCA4, CLDN10, CLDN15, CLDN23, CLEC12B, CLIC2, CLN6, CLSTN3, CLTCL1, CMKLR1, CNDP1, CNGA4, CNIH2, CNKSR3, CNOT12, COL23A1, COL27A1, COL3A1, COL6A3, COL7A1, COLEC11, COPS9, COPZ2, CORO1A, CPA4, CPNE2, CPNE4, CRACR2A, CRB2, CRHR2, CRIPTO, CSMD2, CSPG4, CSRNP2, CSTB, CT55, CTAG2, CTRL, CTSD, CTSF, CTU1, CUL4B, CUX1, CXCL16, CYB561D1, CYP24A1, CYP2E1, CYP2R1, CYP4V2, CYSLTR2, DAAM2, DAO, DAPK1, DAZL, DBN1, DBNDD1, DDAH1, DDN, DDR1, DDX39A, DENND1C, DESI2, DHRS2, DKK1, DKK4, DLGAP1, DLL3, DMWD, DNAAF9, DNAH17, DNAH6, DNAJB5, DNMT3A, DNMT3B, DOCK3, DPPA3, DRC12, DSP, DSTYK, DTWD2, DUS4L, DUSP6, DYNC1H1, DYNC2I1, ECHDC3, ECI2, EDC3, EEFSEC, EFHB, EFNB1, EGFLAM, EIF3F, EIF3K, EIF4E3, EIF4ENIF1, EIF5A, ELFN2, ELOVL7, ELP1, EMB, EML1, EMP2, EMP3, EN2, ENDOD1, ENHO, ENTPD4, EPB41L4A, EPB41L4B, EPHA1, EPHX4, ERBIN, ERF, ERICH2, ERV3-1, ESF1, ESR2, ESRRB, EVC, EVI2A, EVI5, EYA4, EYS, F10, F2, F2R, F2RL2, F5, FAAH2, FABP7, FADS2, FADS6, FAHD2B, FAM110A, FAM20A, FAM216A, FAM228B, FAM43A, FAP, FASN, FBXL14, FBXL18, FBXL19, FBXO10, FBXO17, FBXO24, FBXO6, FCER2, FCHSD2, FDXACB1, FEZ1, FEZ2, FGF4, FGFBP1, FHIP1B, FIBCD1, FIGNL2, FILIP1, FJX1, FLT1, FMN1, FMN2, FMOD, FOXA1, FOXK1, FOXRED1, FRAS1, FRRS1L, FSCN1, FYB2, FZD3, FZD4, FZD5, FZR1, GAB2, GABRA3, GABRG2, GADL1, GAL3ST4, GALNT7, GALR2, GAREM2, GASK1A, GATAD2A, GATM, GBP4, GCSAM, GDF9, GID4, GIMAP4, GLI4, GLIS3, GLRX, GNAS, GNB2, GNLY, GOLPH3, GON4L, GP1BA, GPA33, GPAT2, GPC1, GPC4, GPR171, GPR183, GPR20, GPR3, GPRC5A, GRAP2, GREB1, GREM2, GSDMB, GSTM2, GSTT2B, GTF2IRD2B, H2AX, H3-7, H3C2, H4C11, H4C5, H4C9, H6PD, HABP2, HAPLN3, HAS3, HBB, HDGFL1, HEATR4, HECTD1, HHLA1, HIPK2, HLA-B, HLA-C, HLTF, HNRNPU, HOMER3, HOOK1, HOXB7, HOXB9, HRC, HS3ST1, HS6ST2, HSD3B7, HSPB7, HSPD1, HTRA3, HYAL2, ICAM1, IFNGR2, IFNK, IFNL3, IGFBP3, IGFBP4, IGSF1, IL10RB, IL16, IL17B, IL17RD, IL1RN, IL36B, IL4R, IL7R, INAFM2, INCA1, ING1, INKA2, INSC, INSYN2A, IQCM, IRF2BPL, IRGC, IRS1, IRS2, IRX4, ISX, ITGAE, ITGB5, ITLN2, ITM2A, ITPKA, IVD, IZUMO1R, JCAD, JPH1, JPT1, JUN, JUND, JUP, KAT14, KBTBD6, KCNAB2, KCNC3, KCND2, KCNK12, KCNK2, KCP, KCTD17, KDM1A, KDM4B, KHDC3L, KIAA0040, KIAA1614, KIAA1958, KIF17, KIF1C, KIF7, KIFC3, KLHDC10, KLHL26, KLHL29, KLHL7, KMT2A, KMT2C, KNSTRN, KPNA3, KREMEN2, KSR2, L1TD1, LACC1, LAMB1, LAMC2, LAMTOR4, LAPTM5, LBP, LCLAT1, LDLRAD4, LENG8, LGALS12, LGALS2, LGI4, LIN7A, LIPC, LIPF, LPAR3, LRATD1, LRFN1, LRGUK, LRP1, LRP6, LRRC15, LRRC39, LRRC7, LRRC8B, LRRC8C, LRRFIP2, LRRK1, LSR, LTB4R, LYN, LYRM7, LYST, LZTS1, LZTS3, MACROD2, MAFB, MAFG, MAGEA1, MAGI3, MAGOH, MAP2K6, MAP3K1, MAPK10, MAPK13, MAPK4, MAPT, MARCHF9, MARK2, MARVELD1, MAS1L, MBOAT2, MCOLN2, MED12L, MED24, MEIS1, METRNL, MEX3A, MGAM2, MICB, MIER2, MIER3, MLXIP, MLYCD, MMP11, MND1, MOAP1, MOCS1, MPI, MPP2, MPV17L, MRM1, MRPL4, MSI2, MT-ATP6, MT-ATP8, MT-CO2, MT-CO3, MT-ND1, MT-ND2, MT-ND3, MT-ND4, MT-ND4L, MTERF2, MTNR1A, MX1, MX2, MYADM, MYBPHL, MYCT1, MYL2, MYLK2, MYO1B, MYOCD, NACC1, NALF1, NAMPT, NANOG, NANP, NAT2, NATD1, NAV1, NAXE, NBPF15, NBPF4, NCAM2, NCKAP1L, NCLN, NCOR2, NCR1, NDUFB1, NDUFB7, NEFH, NELL2, NENF, NF1, NFILZ, NGDN, NGEF, NGFR, NHLRC4, NHSL1, NIBAN1, NID1, NIPA1, NIPSNAP1, NIPSNAP3B, NKAIN3, NKX6-1, NLGN3, NLRC5, NLRP12, NLRP2, NLRP4, NODAL, NR1D1, NR2F6, NR4A1, NR4A3, NRDE2, NRIP1, NRN1, NRP2, NUDT17, NUDT4, NUP160, NUTM2E, NXF3, NXPH3, OAF, OBSL1, OLFML3, OOSP1, OPRD1, OPTC, OR2F1, OR2T8, OR52E8, OR56A4, OR5AU1, OR6Q1, ORAI1, OSBPL11, OSBPL3, OSGEPL1, OTOG, OTUD6A, OTULINL, OTX2, P2RX3, P2RY11, P2RY2, PARP10, PARP4, PBX2, PCBP1, PCDH15, PCDHGC3, PCM1, PCP2, PDE4A, PDE6G, PDGFD, PDIK1L, PDLIM3, PDP1, PDXP, PDZD7, PELI2, PET100, PEX11A, PGCKA1, PGGHG, PGR, PHC1, PHF7, PHRF1, PI15, PIK3R5, PITX2, PKD1L2, PLAAT2, PLAAT3, PLAAT5, PLAC1, PLAC8L1, PLCXD3, PLD3, PLD5, PLD6, PLEC, PLEKHA2, PLEKHN1, PLEKHO2, PLOD1, PLP1, PLPPR2, PLTP, PLXNB1, PLXND1, PM20D2, PNPLA1, PODXL2, POF1B, POGK, POLR2G, POLR2I, POLR3G, POM121, POMT1, POPDC2, POU2AF1, POU5F1, POU6F1, PPARD, PPFIA1, PPP1R12A, PPP1R14D, PPP1R3G, PPP1R9A, PRAME, PRELP, PRICKLE1, PRIMPOL, PRKCD, PRORP, PRPH2, PRR12, PRR15L, PRR23E, PRR5, PRRC2C, PRRT2, PRSS12, PRSS37, PRUNE2, PRX, PSD3, PSG3, PSG8, PTAFR, PTGDR2, PTOV1, PTPN23, PTPN5, PTPRF, PWWP3A, PXDC1, QRICH2, RAB29, RAB44, RAB5B, RAB5IF, RAB9B, RAC1, RAD51D, RAD54B, RAI14, RAPGEF3, RAPGEF5, RARG, RARRES1, RASGRF1, RBMY1A1, RBMY1D, RBP3, RBPMS, RBPMS2, RCAN3, RCCD1, RERE, RESF1, RFPL4B, RGCC, RGL3, RGL4, RGS14, RGS6, RGS9, RHBDF2, RHOU, RHPN2, RIPPLY3, RNASET2, RNF125, RNF130, RNF157, RNPEP, ROPN1L, ROR1, RORC, RPL11, RPL18A, RPL22, RPL35A, RPL38, RPS15, RPS16, RPS19, RPS21, RPS27L, RPS28, RPS4Y1, RPS6KA4, RRAS, RTBDN, RTL9, RTN1, S100A13, S1PR2, SAA2, SALL3, SALL4, SAMD4A, SATB1, SAXO6, SBF2, SBSPON, SCAMP5, SCN8A, SCRIB, SCRN1, SDK1, SDR9C7, SEC14L4, SEC14L6, SECTM1, SELPLG, SEMA5A, SEMA6C, SEPTIN10, SERP2, SERPINB13, SERPINC1, SERPIND1, SERPINE2, SERTAD3, SFI1, SFMBT2, SFPQ, SGPP2, SH2B2, SH2D3A, SH2D4A, SHF, SHISA5, SHROOM1, SIK2, SIL1, SIPA1L3, SIRAL2, SKI, SLC13A4, SLC14A1, SLC15A5, SLC16A5, SLC17A7, SLC17A8, SLC19A2, SLC23A2, SLC24A2, SLC25A29, SLC27A3, SLC27A4, SLC34A2, SLC35E2B, SLC38A4, SLC45A1, SLC4A11, SLC4A2, SLC71A2, SLC7A10, SLC7A4, SLC8A1, SLC8A2, SLC9A2, SLC9C1, SLCO1A2, SLCO2A1, SMAD1, SMAD5, SMARCA4, SMC1B, SMCO3, SMIM3, SMIM5, SMN2, SNAP25, SNAP91, SNF8, SNORC, SNX31, SNX33, SOCS1, SORBS2, SORBS3, SORL1, SOWAHB, SOWAHC, SOWAHD, SOX13, SOX4, SP140, SPATA2, SPDYE5, SPESP1, SPIB, SPIN3, SPINT1, SPIRE1, SPMIP4, SPMIP5, SPN, SPNS2, SPP1, SPSB1, SRGAP3, SSBP2, SSRP1, SSX1, ST3GAL2, STAU2, STEAP1, STIMATE, STXBP5L, SULT1C4, SUSD3, SV2A, SV2C, SVOP, SYNE2, SYNE3, SYNE4, SYNPO2, SYT2, SYT4, TAF11L11, TAF11L12, TAF11L13, TAF6, TAP2, TAPT1, TAS1R1, TBC1D19, TBC1D32, TBC1D3E, TBX2, TCEA2, TCEA3, TCEAL9, TCF24, TCF7L2, TCIM, TCN1, TCTN1, TCTN2, TDO2, TDRD12, TDRD15, TDRD9, TEAD2, TEKT5, TENM3, TENM4, TET1, TET3, TEX11, TEX35, TFAP2C, TFDP1, TFR2, TGFA, TGFBI, TGM2, THRA, THSD4, TIGD3, TINAGL1, TKFC, TLCD2, TLE3, TLR5, TM4SF1, TMA7, TMEM102, TMEM121B, TMEM131L, TMEM160, TMEM184A, TMEM204, TMEM232, TMEM52B, TMEM53, TMEM63B, TMEM81, TMEM97, TMPRSS4, TMSB4Y, TMT1A, TMTC1, TMUB1, TNFAIP1, TNFRSF10B, TNFRSF19, TNFRSF1A, TNIP2, TNK2, TNRC18, TP53AIP1, TPGS1, TPPP, TRIM37, TRIM38, TRIM68, TRIM71, TRIM8, TRIM9, TRIO, TRO, TRPM2, TRPM4, TSC22D1, TSEN54, TSPAN5, TSPY1, TSPY2, TSPY3, TSPYL2, TST, TTC12, TTC38, TTC8, TTL, TTLL1, TTYH2, TUBB, TUBB4A, TUBB6, TYW3, UBAC1, UBALD2, UBE2QL1, UBXN1, UCP2, USP19, USP22, USP31, UST, UTY, VANGL2, VCF2, VEGFB, VENTX, VILL, VIP, VPS28, VSIG10L, VWA1, WASF3, WDR97, WHRN, WIPF1, WNT2B, WNT7A, WTIP, XAGE3, YEATS2, YWHAH, ZBED8L, ZBTB26, ZBTB39, ZC3HAV1, ZDHHC23, ZDHHC9, ZMYM3, ZNF107, ZNF117, ZNF138, ZNF19, ZNF221, ZNF250, ZNF273, ZNF3, ZNF316, ZNF322, ZNF345, ZNF358, ZNF397, ZNF423, ZNF438, ZNF462, ZNF480, ZNF493, ZNF525, ZNF532, ZNF548, ZNF605, ZNF629, ZNF639, ZNF641, ZNF667, ZNF70, ZNF705A, ZNF737, ZNF761, ZNF777, ZNF780A, ZNF792, ZNF804A, ZNF81, ZNF814, ZNF883, ZSCAN12, ZSWIM3

Column: CTM2-15-e70326-s007.xlsx-T16_D8_STB-Unnamed_4
Genes (742): ABCA3, ABCB1, ABCB4, ABCG4, ABHD17A, ABLIM3, ACER1, ACOT9, ACTA2, ACTN4, ADA, ADAT2, ADCY8, ADGRE2, ADGRF1, ADGRF3, ADGRG2, ADGRL1, ADRB3, AGBL3, AGR2, AKAP1, AKAP7, AKT3, ALDH3A2, ALDH3B1, ALG1L2, ALKBH3, AMY2B, ANO8, ANXA4, AOPEP, APOB, APOBEC4, AQP7, AR, ARHGAP17, ARHGAP33, ARHGEF28, ARID1A, ARID5A, ARL10, ARNT2, ASTN2, ATP10D, ATP8B4, ATR, ATXN1, ATXN2L, ATXN7L1, B4GALT2, B4GALT5, BAG1, BCL9L, BDKRB1, BDKRB2, BICD1, BMP2, BMP4, BMPR1A, BTBD16, BUB1B, C10orf90, C11orf87, C17orf107, C3orf70, C6orf141, C9, CA8, CABLES1, CACNA1D, CALR, CAMK2A, CARF, CARMIL1, CASP4, CAVIN1, CBR1, CBX6, CC2D2B, CCDC149, CCDC197, CCDC61, CCDC80, CCDC85A, CCDC88C, CCDC9, CCDC92, CCER2, CCIN, CCM2L, CCN1, CCR3, CD22, CDC34, CDC42EP1, CDKL3, CDO1, CEBPD, CELSR1, CEP170B, CES4A, CFAP53, CFAP70, CFAP97, CGB1, CGB2, CGB3, CHIC1, CHKA, CHST11, CIC, CILP, CILP2, CIMAP3, CITED2, CLEC1B, CNGA4, CNNM1, CNOT3, COL1A2, COL6A1, COL6A6, COPRS, CORO1A, CORO2A, CPLX1, CPNE2, CRABP2, CRPPA, CSH2, CSHL1, CTDSPL, CTPS2, CTRB1, CYFIP2, CYP2B6, CYP2W1, DAG1, DAO, DAPK1, DAZAP1, DBNDD1, DCP1B, DDC, DDIT4L, DDX3Y, DDX43, DECR2, DENND1B, DENND5B, DGKD, DIO3, DIRAS3, DISP2, DNAI3, DNAJB2, DNM1, DOC2A, DOCK9, DOK5, DRC11, DUSP2, DVL3, E2F5, EBF2, EDA, EDN1, EEF2, EGR1, EID2, EIF1AY, EIF4G2, EIF5A, ELFN2, ELMOD3, EOLA1, EPHA1, EPHA4, EPHX1, EPN1, ERGIC1, ERVMER34-1, ESPL1, ETV6, EXTL1, EZHIP, FAAH, FABP2, FAM110A, FAM114A1, FAM222B, FAM227B, FAM43A, FARP1, FASLG, FBP1, FBRS, FBXO17, FBXO4, FCER2, FCSK, FDX1, FERMT3, FEZ1, FGF11, FGF18, FGFBP2, FIGNL2, FILIP1L, FJX1, FKBP4, FLT1, FMN1, FOXJ2, FOXK1, FOXM1, FOXN1, FOXO4, FOXO6, FRAS1, FREM2, FTCDNL1, FUT1, FXYD3, FYCO1, GABRA5, GALNT12, GALR2, GCKR, GDAP1, GDAP2, GGACT, GH2, GHDC, GJB2, GJD3, GLRX5, GLUL, GNG13, GOLGA8B, GPR158, GPR171, GPR82, GPRC5C, GRAP2, GSAP, GSTA3, GSTA4, GSTM1, GSTM4, GTF2H4, GXYLT2, GYS1, H1-6, H2AX, H2BC21, H3C12, H3C2, HBB, HECW2, HES1, HLA-C, HMGA2, HNMT, HPN, HRH3, HRNR, HS3ST4, HSBP1L1, HSD3B7, HUWE1, ICAM5, IER5L, IFT43, IFT80, IGBP1C, IGSF8, IGSF9, IKBIP, IL17D, IL17RD, IL4R, INHA, INPP4B, INPP5D, IPO13, IRF1, IRF2BP1, IRF5, IRF8, IRS1, IRX2, ISLR, ITGB3, ITGB4, ITIH3, ITM2A, ITPKA, ITPRIPL2, ITSN1, JUN, KANTR, KCNC3, KCNC4, KCNE5, KCNF1, KCNJ6, KCNK5, KCNN1, KCP, KCTD7, KDM4B, KDM5D, KIAA0319, KIF18B, KIF26B, KLHDC8B, KLHL14, KLHL17, KLHL35, KLHL9, KMT2D, KNDC1, KPNA5, KRT39, KRTAP5-1, KYNU, LACC1, LAMB2, LAMB3, LAPTM5, LATS2, LBP, LDHAL6B, LDLR, LDLRAD4, LEP, LGALS16, LGALS4, LILRA4, LIMD1, LIMS2, LMLN, LMOD3, LOXL2, LPIN2, LRP2, LRP5, LRRC10B, LRRC53, LRRC63, LRRC8B, LRRC8C, LRTM3, LTBP4, LZTS1, MAN1C1, MAPK4, MAPKAPK3, MAST1, MAT2A, MBD6, MBLAC1, MBOAT4, MCF2L2, MCRIP2, MEF2C, MEP1B, METTL21C, METTL27, MFSD12, MGST1, MICAL3, MID1, MIDEAS, MIER3, MITF, MLLT6, MND1, MOB2, MOCS1, MON2, MS4A18, MSANTD4, MSX1, MSX2, MT-ND1, MT-ND4, MTUS1, MUC16, MX2, MXRA5, MYCT1, MYH3, MYH6, MYL11, MYLK, MYO1D, N4BP3, NAALAD2, NAIF1, NBPF6, NCALD, NCOA6, NECAB3, NEFH, NEIL1, NEK2, NFATC1, NIPSNAP1, NKAIN1, NKD1, NOTCH1, NR0B2, NR1H4, NRARP, NRIP2, NRP1, NT5DC4, NT5M, NUDT18, NUTM1, OCRL, ODAPH, OLFML2A, OPLAH, OR10D3, OR2A5, OR2AG2, OR2T8, OR2W3, OR52E6, OR7C1, ORMDL3, OSR2, OTULINL, OXCT2, OXGR1, P2RY2, P3H4, PARP16, PATE2, PCED1B, PCGF2, PCLAF, PCM1, PCP4, PDLIM3, PER1, PGAP3, PGBD4, PGLYRP4, PGR, PHF20, PIGM, PIK3AP1, PIM1, PIP4K2B, PIP5K1C, PIWIL4, PKDCC, PKN1, PKP4, PLA1A, PLA2G2A, PLAAT2, PLEKHB1, PLEKHG2, PLP1, PLPP2, PLS1, PMS2, PNMA8A, POF1B, POM121, POT1, PPARD, PPARGC1B, PPP1R3G, PPP2R2A, PRAME, PRELID2, PRMT2IP, PRND, PRR29, PRRC2A, PRRT1B, PSG8, PSTPIP1, PTBP1, PTCH2, PTCHD1, PTH1R, PTOV1, PTPN5, RAB29, RAC3, RAI14, RAP2C, RARG, RARRES1, RASA1, RBKS, RBPMS2, RCBTB1, REP15, REPS2, RET, RFX5, RFX7, RGL1, RGMA, RGS1, RGS10, RGS12, RGS14, RGS16, RGS20, RHEBL1, RIBC1, RMI2, RNF152, RNF187, ROBO3, RORA, RPL11, RPL32, RPLP0, RPLP1, RPRM, RPS12, RPS15, RPS16, RPS17, RPS20, RPS27A, RPS4Y1, RPS5, RPS9, RPSA, RS1, RTL6, RTL8A, RUMY2, RUNDC3B, RXRG, RYBP, S100A9, SAMD4A, SAP18, SART1, SAXO2, SCHIP1, SCN1B, SCN4A, SCNN1A, SCYGR10, SDF4, SDK1, SEC14L6, SECISBP2L, SEMA4D, SEMA6D, SEPTIN10, SEPTIN4, SERF1B, SERP1, SERPINA3, SERPINB3, SERPINE1, SESN3, SF1, SF3A2, SFMBT2, SH3PXD2A, SHANK1, SHB, SHROOM3, SLAMF7, SLC12A2, SLC13A4, SLC13A5, SLC16A11, SLC17A7, SLC19A1, SLC22A14, SLC22A16, SLC22A3, SLC25A29, SLC27A3, SLC28A3, SLC2A1, SLC2A11, SLC35F3, SLC6A3, SLC9A9, SMN2, SNAP25, SNAP91, SNX12, SOCS1, SON, SORL1, SOWAHB, SOWAHC, SOX13, SOX17, SP4, SPAG1, SPATA33, SPATA46, SPATA7, SPECC1L, SPEF1, SPEG, SPMIP1, SPNS2, SPR, SPRR2D, SPTBN2, SRCAP, SRPX, ST3GAL2, ST6GALNAC1, ST6GALNAC2, ST6GALNAC6, STAC, STARD9, STK17B, STK32C, STRADB, SUPT5H, SUSD3, SYT17, SYTL3, TAC4, TACR2, TAGLN, TAPT1, TBL1XR1, TCEANC, TCF4, TCF7L2, TCIM, TDRD15, TDRD7, TET3, TEX101, TFCP2L1, TFE3, THBS1, THRA, TIAM2, TIGD3, TIMD4, TLL2, TMC5, TMEM107, TMEM116, TMEM178B, TMEM184A, TMEM198, TMEM266, TMEM269, TMEM64, TMEM91, TMPRSS6, TNFRSF19, TNN, TNS4, TP53BP2, TP73, TPD52L2, TPT1, TRAF4, TRAPPC10, TREH, TREML1, TRIM11, TRIM73, TRPM7, TSPAN5, TTC21B, TTC23L, TTC8, TTLL3, TTLL5, TTLL7, UBALD2, UBAP1L, UBE2E3, UCP1, UCP2, UIMC1, UNC119B, UNC93B1, UPP2, USP13, USP36, USP9Y, VANGL2, VASN, WHRN, WNT11, WNT2B, XCR1, XPO1, XYLT2, YPEL1, YPEL4, ZBED5, ZBTB20, ZBTB4, ZFY, ZIM2, ZKSCAN3, ZNF219, ZNF287, ZNF37A, ZNF395, ZNF396, ZNF41, ZNF417, ZNF441, ZNF451, ZNF483, ZNF503, ZNF507, ZNF512, ZNF519, ZNF524, ZNF597, ZNF696, ZNF713, ZNF768, ZNF780B, ZNF787, ZNF813, ZNF891, ZSWIM4, ZSWIM6

Column: CTM2-15-e70326-s007.xlsx-T16_D10_EPI-Unnamed_4
Genes (1579): A2M, ABCA2, ABCA6, ABCC12, ABCC8, ABCD1, ABCD2, ABCE1, ABCG1, ABCG4, ABCG5, ABCG8, ABHD1, ABHD16B, ABI3, ACIN1, ACKR2, ACKR3, ACKR4, ACTL8, ACTN4, ACVR1B, ACYP2, ADAD2, ADAM11, ADAM19, ADAM8, ADAMTS13, ADAMTS15, ADAMTS4, ADAMTS8, ADAMTSL5, ADAP2, ADCY10, ADGRB2, ADGRG2, ADGRL4, ADPRH, ADRA2B, ADRB2, ADRB3, AFP, AGAP3, AGAP9, AGER, AGT, AICDA, AK7, AKAP19, AKR1B10, ALAS2, ALB, ALDH1L1, ALDH3B1, ALDH3B2, ALG1L2, ALKAL2, ALKBH1, ALOX15, ALPK2, ALPK3, ALX3, ALX4, AMPH, AMZ1, ANGPT4, ANGPTL1, ANK1, ANKDD1A, ANKHD1-EIF4EBP3, ANKMY1, ANKRD31, ANKRD34B, ANKRD44, ANKRD55, ANKRD63, ANKRD65, ANKS1B, ANO2, ANXA9, AOX1, AP1M2, AP1S3, AP2B1, APBA1, APH1B, APLF, APLNR, APOA1, APOA4, APOB, APOBEC3A, APOBEC3G, APOBR, APOL2, APPL2, ARC, ARCN1, ARHGAP30, ARHGEF28, ARHGEF38, ARHGEF4, ARL10, ARL5C, ARMCX4, ARMH1, ARNT2, ARRDC4, ARSK, ART3, ARVCF, ASAP2, ASB14, ASB9, ASIC1, ASPN, ATG9B, ATOH8, ATP10A, ATP10D, ATP1A2, ATP4A, ATP5F1D, ATP6V1E2, ATP6V1G2, AVPR1A, AXDND1, AZIN2, B3GALNT1, B4GALNT1, B4GALNT2, BAAT, BACE1, BARX1, BATF3, BBS12, BCAN, BCAP31, BCAT2, BCL2L10, BCL2L2, BCL9, BDKRB2, BEND5, BFSP1, BHLHE40, BIRC2, BIRC7, BLACAT1, BMAL2, BMERB1, BNIP2, BOC, BPIFB4, BRICD5, BRME1, BSN, BSND, BTBD19, BTN1A1, BTN3A1, BTNL9, C10orf67, C11orf87, C19orf18, C19orf38, C1QTNF2, C1orf116, C1orf146, C1orf167, C1orf94, C20orf203, C2CD2L, C2orf66, C2orf81, C3, C3AR1, C3orf62, C6orf89, C8orf34, C9orf43, CA10, CA12, CA5B, CA7, CA9, CABLES2, CACNB4, CACNG8, CADM3, CALB1, CAMK4, CAMKK1, CAND1, CAP2, CAPN2, CAPN6, CAPS, CAPS2, CARD14, CARD9, CATSPER3, CATSPERQ, CAVIN1, CBLL1, CC2D2B, CCDC116, CCDC141, CCDC142, CCDC15, CCDC158, CCDC159, CCDC17, CCDC184, CCDC30, CCDC69, CCDC71, CCDC78, CCL27, CCNB3, CCSER1, CD14, CD248, CD38, CD40, CD72, CD74, CD79A, CD8B, CD99L2, CDC42EP1, CDCA5, CDH23, CDH24, CDKN2C, CDX2, CEACAM20, CEACAM6, CEP126, CES1, CES3, CFAP157, CFAP300, CFAP418, CFAP43, CFAP44, CFAP46, CFAP47, CFAP54, CFP, CGB1, CHAD, CHD5, CHDH, CHI3L2, CHP2, CHRM5, CHRNB3, CHST1, CHST3, CHTOP, CIITA, CILP2, CIMAP1A, CISH, CITED1, CKMT1A, CKMT1B, CLCN2, CLCNKA, CLCNKB, CLDN19, CLDN4, CLEC12A, CLEC6A, CLGN, CLPTM1, CLSTN3, CLTCL1, CMPK2, CNTNAP1, CNTNAP4, CNTNAP5, COA5, COL10A1, COL11A2, COL16A1, COL20A1, COL24A1, COL4A5, COL5A2, COL6A6, COL8A1, COL8A2, COL9A1, COL9A2, COLEC11, CORO2B, CPA5, CPB1, CPEB1, CPNE9, CPTP, CRACDL, CRACR2A, CRCP, CRHBP, CROCC, CRYAB, CRYBA4, CS, CSAD, CSMD2, CSRNP3, CSTF2, CTAG2, CTAGE9, CTNND2, CTRL, CTSO, CUX2, CYGB, CYP26A1, CYP2R1, CYP7B1, CYSRT1, DAAM2, DACH2, DACT2, DAGLA, DAPK2, DBN1, DBP, DCBLD2, DCDC2, DCN, DDX3X, DDX60, DEGS2, DENND1C, DFFA, DGKI, DGKK, DHDH, DHX15, DHX30, DIO2, DIO3, DIRAS3, DLAT, DLX2, DLX4, DLX5, DMBX1, DNAH12, DNAH7, DNAI3, DNAJB14, DNAJC22, DNER, DNHD1, DOCK10, DOCK2, DOK7, DOP1B, DPEP3, DPH3, DPP7, DPYS, DQX1, DR1, DRC1, DRC2, DRD1, DSC3, DSG1, DSG4, DTNA, DTX3L, DUOX1, DUSP9, DZANK1, E2F2, EAF2, EBF1, EDN3, EFEMP2, EFNB2, EGFL6, EGFR, EGLN1, EGR3, EGR4, EHBP1L1, EHD2, EIF1AD, EIF2A, EIF2B2, EIF3D, ELL, ELL3, ELOVL2, ENG, ENOX2, ENPEP, ENPP2, ENTREP2, EOMES, EPDR1, EPHB1, EPSTI1, ERAP1, ERAS, ERC2, ERFE, ERICH5, ERP44, ESS2, ETFRF1, EVA1A, EVI2A, EXD1, EXOC3L1, EXOSC10, EXOSC5, EYA1, EYS, F2RL2, F8, FAM110A, FAM114A1, FAM13C, FAM156A, FAM186A, FAM186B, FAM209B, FAM20C, FAM221A, FAM227A, FAM228B, FAM240A, FAM3B, FAM53A, FAM78A, FAM86B2, FAM9A, FASTKD3, FAT4, FBXL17, FBXL8, FBXO10, FBXO27, FBXO41, FBXO6, FBXW8, FCER1G, FCMR, FEZF1, FGF11, FGF12, FGF16, FGF9, FIG4, FKBP6, FLG2, FLRT1, FLRT3, FLT3, FLT3LG, FN3K, FOSL2, FOXO4, FOXP2, FRAT1, FRG1, FRMD3, FRMPD1, FRMPD3, FRS3, FRZB, FSBP, FSD1L, FSTL4, FTCD, FUBP1, FUZ, FZD4, GAB3, GABRA1, GABRA3, GALNT16, GALR2, GANC, GARNL3, GATA6, GBGT1, GCAT, GCC1, GCKR, GDA, GDAP1L1, GDF11, GDNF, GDPD1, GDPD2, GDPD4, GEMIN4, GJA10, GJA3, GJA4, GJC3, GLB1L, GLB1L2, GLCE, GLIPR1, GLIS3, GLO1, GLRA1, GLS2, GLT8D2, GNAT2, GNAZ, GNE, GNGT1, GOLGA7B, GPAT3, GPHRB, GPI, GPNMB, GPR132, GPR153, GPR156, GPR18, GPR183, GPR4, GPR55, GPR78, GPR82, GPR87, GPRIN2, GPRIN3, GRAMD2A, GREM2, GRIA2, GRIK1, GRIN2B, GRIN3A, GRM2, GRM8, GSDMB, GTF2F1, GUCY1B1, GUCY2D, GYS1, GYS2, GZMM, H2BW2, H6PD, HAAO, HAL, HAND1, HAPLN3, HCAR1, HCFC1, HCLS1, HCN3, HCRTR2, HDAC1, HDAC5, HDX, HEATR4, HELZ2, HEPHL1, HERPUD2, HFE, HIGD1B, HLA-DMB, HLA-DOA, HLA-DQA1, HLA-DRB1, HLA-F, HLCS, HM13, HNF1B, HNRNPK, HOXD1, HPDL, HPGD, HS3ST1, HSD3B7, HSF4, HSH2D, HTR2C, HTR3E, HTR6, HYAL1, HYDIN, HYKK, IFIH1, IFNLR1, IFT70A, IGBP1C, IGF2BP1, IGFBP7, IGFL1, IKZF1, IKZF3, IKZF4, IL16, IL18, IL21R, ILDR2, IMMP2L, INHA, INHBA, INPP1, INPP4B, INSYN2A, IQCN, IQSEC3, IRAK2, IRF5, IRF8, IRX6, ISL2, ISM2, ISOC1, ITGA3, ITGA4, ITGAM, ITGB8, ITPKB, JADE3, JAML, JMJD7-PLA2G4B, KANK4, KANSL3, KANTR, KAZALD1, KBTBD11, KCNA5, KCNAB2, KCND1, KCNH6, KCNIP2, KCNJ10, KCNJ15, KCNJ9, KCNK10, KCNK13, KCNK17, KCNQ4, KCNS1, KCNS2, KCTD11, KCTD14, KCTD7, KDELR3, KDM4E, KDM4F, KDM6A, KEL, KIAA0319, KIAA1328, KIAA1586, KIAA2012, KIF1A, KLF18, KLHL13, KLHL14, KLHL26, KLHL3, KLHL32, KLHL4, KLHL41, KLK10, KLRC1, KLRD1, KREMEN1, KRT17, KRT26, KRT8, L1CAM, LAX1, LAYN, LBHD1, LCA5, LCA5L, LCP2, LCTL, LDHC, LDLRAD4, LEFTY2, LENG9, LETM1, LGALS3BP, LGSN, LHCGR, LHX4, LIN7A, LIPE, LIPG, LMF1, LMO3, LMTK1, LMX1A, LNX1, LONRF3, LOX, LOXL3, LPAR3, LPIN2, LPL, LPXN, LRCH1, LRIG2, LRRC10B, LRRC28, LRRC37A3, LRRC37B, LRRC3B, LRRC41, LRRC46, LRRC49, LRRC4B, LRRC4C, LRRC58, LRRC59, LRRC75B, LRRN4, LRSAM1, LRTM3, LSM8, LTA, LTO1, LUZP2, LY75, LYSMD2, LYST, MACROH2A1, MAFF, MAGEA10, MAGEA4, MAGIX, MAMDC2, MAMDC4, MAP10, MAP3K12, MAP3K14, MAP3K5, MAP4, MAP4K1, MAP4K2, MAP6D1, MAP7D1, MAP7D2, MAPRE2, MASP1, MASP2, MAST3, MAT2A, MATCAP2, MATN3, MB, MBD3L3, MBNL2, MCHR1, MCOLN2, MDFIC, MED12, MED21, MED29, MEGF6, MEIS1, MEIS2, METTL25B, MFSD2A, MGAM, MGAM2, MGAT3, MGST2, MICAL2, MID2, MINAR1, MISFA, MLIP, MLX, MLYCD, MNS1, MOG, MOGAT3, MORN1, MOV10L1, MPP2, MRPL10, MRPS16, MRPS22, MSRB2, MSS51, MST1, MST1R, MT-ND1, MTMR7, MTSS2, MTUS2, MX2, MXRA5, MYBPC1, MYCBPAP, MYO15A, MYO16, MYO18B, MYO1C, MYO3B, MYO7A, MYZAP, NAA25, NAALADL2, NAGS, NAPEPLD, NAT2, NBPF3, NCKIPSD, NCOA3, NCR3LG1, NDST3, NEK11, NEK5, NEMP2, NETO1, NEURL1, NEURL1B, NFIC, NID2, NIPAL2, NKX2-4, NKX6-1, NLGN3, NMNAT2, NMRK1, NMUR1, NMUR2, NNMT, NOBOX, NOD2, NOPCHAP1, NOS2, NOTO, NOVA2, NOX5, NPAP1, NPAS4, NPPC, NPSR1, NPTXR, NPY2R, NR1I2, NR2E3, NR3C2, NRCAM, NRN1, NSUN2, NTF3, NTRK2, NUCLEOLIN, NUDT10, NUTM1, NXNL2, NXPH3, OAF, ODAD3, OLAH, OLFML2A, OLFML3, OLIG3, OLR1, OPHN1, OPLAH, OPN3, OPRD1, OPRK1, OPRL1, OR10A2, OR13A1, OR2AT4, OR2C1, OR2C3, OR51B4, OR51B5, OR52E4, OR56A1, OR56A3, OR6A2, OR8A1, OSBPL7, OSGIN1, OSR2, OTOP3, OTUB2, OVGP1, OVOL3, OXSM, OXT, P3H2, P4HTM, PADI1, PADI2, PADI3, PAG1, PAPPA, PAQR6, PARP3, PAX3, PAX5, PAX6, PC, PCDH11X, PCDH12, PCDHA12, PCDHAC1, PCDHB1, PCDHB15, PCDHB2, PCDHB5, PCDHGA10, PCDHGA4, PCDHGA5, PCDHGB6, PCDHGC4, PCYOX1L, PCYT1B, PDE11A, PDE2A, PDE4B, PDE8B, PDE9A, PDGFB, PDGFD, PDHA1, PELI3, PENK, PEX11A, PEX5L, PFKL, PGBD1, PHC1, PHF5A, PHYHIP, PIANP, PID1, PIK3R5, PILRA, PIP5K1A, PIWIL2, PIWIL4, PKHD1, PKHD1L1, PKM, PLA2G2A, PLA2G2F, PLA2G3, PLB1, PLBD1, PLCB2, PLCE1, PLCXD2, PLD3, PLEKHG1, PLEKHH2, PLPBP, PLPP6, PLPP7, PLTP, PLXDC1, PLXNA2, PM20D2, PMS2, PNKD, PNMA3, PNMA8A, PNMA8B, PNMA8C, PNPLA5, PNPLA7, PNPT1, POGK, POLDIP3, POLN, POLR2J2, POLR3C, POM121, PON1, PON3, POU2AF1, POU5F2, POU6F1, POU6F2, PPEF1, PPFIA2, PPFIBP1, PPIP5K1, PPM1E, PPM1M, PPP1R12B, PPP1R14C, PPP1R26, PPP1R2C, PPP1R3D, PPP1R3F, PPP2R2C, PPP3CC, PPP4R3C, PRAM1, PRAMEF12, PRDM11, PRDM15, PRDM5, PRELID3A, PRIMA1, PRIMPOL, PRKAA2, PRLHR, PRLR, PROB1, PROM2, PROS1, PRPH2, PRR16, PRR18, PRR7, PRRC1, PRRC2A, PRRG3, PRRG4, PRRT1B, PRRT4, PSD2, PSD4, PSKH2, PSMD3, PTAFR, PTCD1, PTCD2, PTCHD4, PTGS1, PTH2R, PTPN5, PTPRJ, PTPRN2, PTPRQ, PTPRR, PTPRT, PTRH2, PTTG1IP, PURB, PWWP3B, QTGAL, RAB26, RAB27B, RAB37, RAB38, RAB39A, RAB39B, RAB5C, RAB6B, RABL2A, RAI2, RAMP3, RANBP6, RAPGEF6, RAPH1, RASA4, RASGRF1, RASGRP3, RASGRP4, RASSF3, RASSF6, RBBP4, RBBP7, RBM14, RBM22, RBM3, RBPJL, RC3H1, RDH12, RELT, REM1, RESP18, RETREG1, RFFL, RFPL2, RGS12, RGS17, RGS9, RHBG, RHD, RHOBTB1, RHOD, RILPL2, RIMKLA, RIMS1, RIMS3, RIMS4, RIPK3, RLBP1, RNASEL, RNF103-CHMP3, RNF133, RNF150, RNF167, RNF180, RNF207, RNF43, RNPEPL1, RPGRIP1, RPP14, RPP25L, RPS6KA4, RPS6KA6, RPSA2, RRP9, RSPH3, RSPO2, RSRC2, RTBDN, RTF2, RTL5, RTN1, RTN4R, RUBCNL, RUNDC3A, RUNX3, RXYLT1, RYR2, RYR3, S100A16, S1PR5, SACK1B, SAMD10, SAMD14, SAP30BP, SCEL, SCGB2B2, SCHIP1, SCUBE3, SCYL2, SDCBP2, SDR42E2, SEC14L2, SEMA4F, SEMA5B, SEMA6C, SEMG1, SEPTIN1, SEPTIN14, SEPTIN3, SERF1B, SERPINA1, SERPINB7, SERPINE1, SERTM1, SERTM2, SGPP1, SGPP2, SGSM1, SGSM2, SH2D4B, SH2D5, SH3TC2, SHBG, SHC3, SHCBP1L, SHISAL1, SHROOM2, SHROOM4, SIAH2, SIAH3, SIGLEC11, SIMC1, SIRPA, SIT1, SKAP1, SKOR1, SLAMF1, SLC12A8, SLC13A5, SLC15A2, SLC17A1, SLC17A6, SLC1A4, SLC22A4, SLC22A5, SLC23A1, SLC24A2, SLC24A4, SLC25A30, SLC25A45, SLC25A52, SLC26A8, SLC27A2, SLC28A3, SLC2A1, SLC2A10, SLC32A1, SLC34A2, SLC35D3, SLC39A1, SLC39A5, SLC44A5, SLC45A1, SLC60A1, SLC66A1, SLC6A16, SLC6A20, SLC8A1, SLC8A2, SLC9B2, SLC9C1, SLCO1C1, SLCO2B1, SLIT3, SMAD6, SMARCD3, SMIM10, SMIM10L1, SMIM24, SMIM43, SMKR1, SMOC1, SMPD3, SNAI3, SNAP25, SNPH, SNRPB2, SNURF, SNX32, SOAT2, SOCS2, SOSTDC1, SOWAHC, SOX10, SOX12, SOX21, SP140, SP140L, SPAG17, SPATA18, SPATA20, SPATA21, SPATA31G1, SPATA31H1, SPATC1L, SPDYE1, SPDYE6, SPEF2, SPMIP4, SPMIP8, SPN, SPOCK2, SPRR2D, SPRYD3, SPSB4, SPTBN4, SPTLC3, SRCIN1, SRD5A1, SRRM3, SRSF12, SSUH2, STAMBPL1, STAR, STARD5, STARD8, STAT2, STAT5A, STEAP3, STN1, STOX2, STUM, STX11, STX18, STX1A, SUCLG2, SULT1C2, SULT1C4, SUPT5H, SUPT7L, SUSD2, SUSD4, SUV39H1, SV2B, SYDE1, SYN1, SYNJ2, SYNM, SYT12, SYT16, SYTL1, SYTL5, TAB1, TAC3, TAF11L11, TAF11L12, TAFA2, TAFA3, TAFA4, TAGLN, TAGLN3, TAL2, TANC1, TARDBP, TAS2R30, TAS2R4, TAS2R5, TAT, TBC1D19, TBC1D2, TBC1D2B, TBL1X, TBX6, TCAF2, TCEA3, TCEAL2, TCEAL7, TCHH, TCIM, TCTN1, TCTN2, TDRD7, TDRD9, TEAD4, TEK, TEKT3, TENM1, TENM2, TENT5D, TEP1, TESC, TEX13D, TEX14, TEX19, TEX54, TFAP2E, TFEB, TFR2, TGFB3, TGFBI, THBS4, THEM6, THSD4, TICAM1, TIMCC, TIPE3, TJP1, TK2, TLCD2, TLR5, TM6SF1, TMBIM4, TMC4, TMCO4, TMED3, TMEM125, TMEM139, TMEM144, TMEM17, TMEM170B, TMEM171, TMEM178B, TMEM179, TMEM198, TMEM207, TMEM37, TMEM41B, TMEM50B, TMEM63C, TMEM80, TMEM86A, TMEM86B, TMEM88, TMOD1, TMOD2, TMPPE, TMPRSS11F, TMPRSS2, TNFAIP6, TNFRSF10A, TNFRSF11A, TNFRSF11B, TNFRSF13C, TNFRSF19, TNFSF11, TNIP1, TNIP3, TNS1, TNXB, TOM1L2, TOX3, TP63, TPH1, TPK1, TPRX1, TPTE2, TRABD2B, TRAF3IP3, TRAM1, TRDN, TRIM17, TRIM21, TRIM26, TRIM46, TRIM48, TRIM49, TRIM49C, TRIM51G, TRIM54, TRIM58, TRIM69, TRIM9, TRIML2, TRMT2B, TRPC1, TRPC3, TRPC5, TRPC6, TRPM1, TRPM2, TRPM3, TSBP1, TSHZ2, TSLP, TSPAN11, TSPOAP1, TSPY1, TSPY3, TSSK3, TTC23, TTC23L, TTC38, TTLL11, TTLL6, TTR, TUBB4B, TUBB8B, TUNAR, TWF1, TXNDC16, TXNRD3, TYK2, UBAP1L, UBAP2L, UBE2E1, UBE2J1, UBE2L5, UBXN2B, UFM1, UHRF2, UMAD1, UNC13C, UNC79, UNC80, UPK1A, UPK3B, USH1C, USH1G, USHBP1, USP3, USP30, UTRN, VAMP1, VASH1, VCP, VEGFC, VEPH1, VN1R1, VPS37D, VSIG10L2, VSIR, VSTM4, VSX1, VTA1, VWA2, VWA5B1, VWCE, WDR41, WDR46, WDR64, WDR87, WDR97, WLS, WNT10B, WNT16, WNT2, WNT2B, WNT3A, WNT5A, WNT8B, WNT9A, WNT9B, XAB2, XKR4, XKR6, XKR9, XNDC1N, YTHDF3, YWHAZ, YY2, ZACN, ZAN, ZBTB32, ZBTB42, ZBTB47, ZBTB7B, ZCCHC3, ZDHHC15, ZDHHC2, ZDHHC22, ZEB2, ZFAND3, ZFP14, ZFP42, ZGLP1, ZIM3, ZMPSTE24, ZMYND10, ZMYND15, ZNF100, ZNF107, ZNF112, ZNF157, ZNF169, ZNF19, ZNF214, ZNF219, ZNF225, ZNF233, ZNF254, ZNF311, ZNF319, ZNF365, ZNF396, ZNF433, ZNF436, ZNF438, ZNF439, ZNF441, ZNF446, ZNF514, ZNF521, ZNF525, ZNF540, ZNF541, ZNF546, ZNF550, ZNF583, ZNF584, ZNF589, ZNF619, ZNF625, ZNF641, ZNF648, ZNF654, ZNF674, ZNF687, ZNF699, ZNF70, ZNF729, ZNF74, ZNF763, ZNF768, ZNF774, ZNF785, ZNG1B, ZSCAN1, ZSCAN20, ZSCAN23, ZSCAN31, ZSCAN5C, ZSWIM6
